Paper: PMC6836550
Gene lists read by software from the paper's tables and supplementary files (Rummagene). Names were converted to human gene symbols, whatever the organism studied; row order is not kept.

Column: 13073_2019_Article_675.nxml--Gene
Genes (8): PAFAH1B1, LAMA2, B9D1, DYNC2H1, DMD, CHM, DYSF, KDM6A
